Source: Rummagene, which extracts columns of genes from supplementary tables. Genes are given as human symbols even where the study used another organism, and not in the table's order.

Genes (18): AIMP1 AIMP2 CNP DEGS1 EPRS1 GJC2 HIKESHI HSPD1 HYCC1 POLR1C POLR3A POLR3B PYCR2 RARS1 TMEM106B TMEM63A UFM1 VPS11
Column: polymers-13-01074.nxml--Type
Caption: enabled us to identify expected and unexpected HLD-responsible genes and HLD-related disease-associated genes [see **Table 1**]  The relationship between hypomyelinating leukodystrophies (HLDs) and their responsible genes. Types of HLDs, responsible genes, mutation forms, and numbers in the Online Mendelian Inheritance in Man (OMIM) catalog are shownHLD1 (PMD)HLD2HLD3HLD4HLD5HLD6HLD7HLD8HLD9HLD10HLD11HLD12HLD13HLD14HLD15HLD16HLD17HLD18HLD19HLD20

Paper: PMC8037150
